Source: Rummagene, which extracts columns of genes from supplementary tables. Genes are given as human symbols even where the study used another organism, and not in the table's order.

Genes (9): ACTB EGR1 FOS GAPDH HNRNPAB LDHB NUCLEOLIN TPT1 YWHAE
Column: 13059_2023_2860_MOESM6_ESM.docx-0-Gene_Name
Caption: indicated mRNA normalized to ACTB or GAPDH. The primers are listed in Additional file **6**  Additional file 6: Table S5. The sequence of the primers used in this study

Genes (256): A4GNT ACKR5 ADAMTS4 ADAMTSL4 ADAT3 ADCY10 ADGRF3 ADM ADORA3 AIFM3 ALAS2 ALG1L2 ALKAL2 AMPD1 AMT ANKRA2 ANKRD34A ARC ARHGAP30 ARMH2 ARRDC3 ASB3 ATF3 ATRIP AXL BAAT BEST1 BEST4 BTG1 BTG2 C11orf96 C18orf32 C1orf116 C1orf162 CAGE1 CCDC17 CCDC38 CCDC73 CCN1 CCN2 CD14 CD79A CDHR4 CDKN2B CEBPB CEBPE CELSR3 CFAP119 CHGB CIMIP2A CIROP CLDN19 CLIP3 CMKLR2 CNKSR1 COL23A1 CRYBA1 CSF3R DAPP1 DCAF4L1 DIPK1A DNALI1 DPEP2 DQX1 DUSP1 DYNLT2 DYNLT4 EFCAB12 EGR1 EID3 ENDOU ERN2 ERVMER34-1 FAM180B FAM43A FCGR1A FGF18 FOS FOSB FOXD3 FSD2 FUT6 GADD45B GALNT15 GARIN4 GCNT3 GDF15 GDF9 GLIPR1 GPBAR1 GPR3 GPR61 GPX6 H1-0 H1-5 H2AC25 H2AC7 H2BC14 H2BC21 H2BC6 H3-3A H3C13 H3C4 H4C11 H4C6 H4C9 HEATR9 HES1 HEXIM1 HFE HIGD2B HOXD12 HPDL HPR HYPK ID1 IER2 IER5L IFI35 ING1 INHBE INTS6 IQCC IQCN ISG20 ITGA10 ITGA11 JAM2 JPH2 JUN JUNB JUND KANK3 KCNJ10 KLB KLF4 KLHL10 KLHL33 KLHL35 KLLN KRABD2 KRT10 KRTAP5-1 LCK LGR6 LRRC10 LRRC73 LRTM3 LSMEM1 LSMEM2 MAB21L1 MAGI2 MAP3K19 MATN2 MCMDC2 MEIOB MISFA MMP19 MXD3 MYD88 MYO1G MYOZ1 NAALADL1 NFE2 NFKBIZ NHLH2 NPPC NUP210L ODF4 OR10AD1 OR2B2 OR2B6 OXLD1 P4HTM PANX3 PCDH17 PCDHGA1 PCDHGB1 PDE6G PHETA2 PIK3R3 PKD2L1 PLEK2 POLR2J3 POU1F1 PPP1R27 PRSS12 PRSS33 PSMC1 PSMC3IP PTGDR2 PTPN6 RAB26 RASL11A RHOB RIBC1 RIPOR2 RNASEK RNF151 RNF183 RPE65 RPL36A RPS27 RPS29 S100A1 S100A14 SACK1E SACK1F SERTAD1 SFTPB SGK1 SHLD3 SLC10A1 SLC26A3 SLC26A5 SMCO3 SNX32 SOCS1 SOWAHD SPMAP1 ST6GALNAC2 STPG4 SURF1 SYCE1L SYNE4 SYT11 TBX6 TEAD3 TEX14 TGM6 THAP2 THRSP TIGD1 TLX2 TMC4 TMIGD3 TMOD4 TNNC2 TRIM67 TTC23L TTC24 TTC32 TTLL13 TTLL9 TUBB1 TULP2 USH1G VGF WDR38 WDR5B WDR97 ZC2HC1B ZNF296 ZNF418 ZNF764 ZNF830
Column: 13059_2023_2860_MOESM3_ESM.xlsx-Common_DEGs-509_common_DEGs_identified_from_four_sets_of_comparisons; 13059_2023_2860_MOESM3_ESM.xlsx-Common_DEGs-Unnamed_7; 13059_2023_2860_MOESM3_ESM.xlsx-Common_DEGs-Unnamed_14; 13059_2023_2860_MOESM3_ESM.xlsx-Common_DEGs-Unnamed_21
Caption: and change fold ≥2 from four sets of comparisons (Fig. 5e and Additional file **3**)  Additional file 3: Table S2. Transcriptome profiles of HEK293T-RfxCas13d cells transfected of target gene and crRNA, and 509 common DEGs identified through comparisons (Linked to Fig. 5)

Paper: PMC9893547
